Source: Rummagene, which extracts columns of genes from supplementary tables. Genes are given as human symbols even where the study used another organism, and not in the table's order.

Genes (12): ALG12, ALG8, DEGS1, DLX2, DPP3, ERG28, FANCD2, FAT1, ISYNA1, KSR1, PSD2, SOX9
Column: ppat.1012362.s009.pdf-444-INP51

Paper: PMC11257696
